Gene lists read by software from the paper's tables and supplementary files (Rummagene). Names were converted to human gene symbols, whatever the organism studied; row order is not kept.

Genes (18): ATXN3, CUL1, HGS, HSP90AA1, KCTD10, PRKN, PSMC2, PSMD14, RAD23A, RAD23B, RPS27A, SERPINC1, STUB1, TSG101, UBC, UBE2D2, UBE4B, USP13
Column: IJG2018-5383517.nxml--Gene_name
Caption: might be a functional partner of ataxin3 encoded by the SCA3/MJD pathogenic gene ATXN3 (**Table 2**)  The summary of genetic associationATXN3UBCKCTD10RAD23ARAD23BPARK2USP13UBE4BSTUB1SERPINC1HSP90AA1HGSPSMC2TSG101UBE2D2PSMD14CUL1RPS27A

Paper: PMC6036799
